Gene lists read by software from the paper's tables and supplementary files (Rummagene). Names were converted to human gene symbols, whatever the organism studied; row order is not kept.

Genes (6): DPP9, ATP11A, ARHGDIG, MUC5B, ZKSCAN1, KANSL1
Column: main.nxml--Index_variant_gene
Caption: p value threshold of 0.05 in the COVID-19 scan (total 7/25, 28%; Figure 2; **Table 4**)  COVID-19 pleiotropyDNAJB4, GIPC2ZKSCAN1MUC5BATP11AARHGDIGKANSL1DPP9

Genes (9): SPDL1, ARHGDIG, KIF15, TERT, MUC5B, MOB2, ACTRT3, CRHR1, GMEB2
Column: main.nxml--Gene_for_most_severe_consequence
Caption: p value threshold of 0.05 in the COVID-19 scan (total 7/25, 28%; Figure 2; **Table 4**)  COVID-19 pleiotropyDNAJB4, GIPC2ZKSCAN1MUC5BATP11AARHGDIGKANSL1DPP9

Paper: PMC9903787
